Paper: PMC11830206
Source: Rummagene, which extracts columns of genes from supplementary tables. Genes are given as human symbols even where the study used another organism, and not in the table's order.

Column: 12917_2025_Article_4518.nxml-Table_1-Gene; 12917_2025_4518_MOESM2_ESM.xlsx-table_S2-Unnamed_4
Genes (9): AMBP, APOA4, APOC2, APOC3, APOE, HP, MFAP4, SERPINC1, TF
